Paper: PMC12786396 (part 1 of 2)
Source: Rummagene, which extracts columns of genes from supplementary tables. Genes are given as human symbols even where the study used another organism, and not in the table's order.

Column: tvst-15-1-7_s002.xlsx-Table_S2-Unnamed_23
Genes (708): ALDH7A1 TFAM MRPS21 PDP1 COX15 COQ10A FDX1 ABCD3 PNKD ECI2 TARS2 EXOG ACSS3 TOMM7 NDUFA2 DNAJC4 DNM1L HAO2 PPOX AURKAIP1 SHMT2 ATPAF1 RDH13 COMT HTRA2 TIMM17A IVD MRPL15 MRPS14 DMPK PARL UQCC4 DCAKD NIT1 QDPR ADCK2 CBR4 NDUFS3 PUS1 NIPSNAP3B STX17 PDP2 CYP24A1 SLC25A15 AGPAT5 NIT2 SLC25A39 ECHDC1 POLRMT ALDH6A1 BBC3 OPA3 MTFR1 ECHS1 SLC25A24 ISCA1 PMAIP1 OGDHL CASP8 UQCRFS1 MISO1 SLC25A46 CASP9 QTRT1 DNAJC28 BAK1 NDUFA5 MRM1 PRDX5 SLC25A1 FASTKD5 SPATA20 ARF5 ENDOG THEM5 MRPL40 CRYZ TIMM22 SLC25A36 GLRX5 ACACB AGXT DNA2 ME3 FKBP8 ARG2 PPM1K MTCH1 MRPL17 MRPL19 BOLA1 AKAP1 NDUFA13 OXR1 MTFP1 SLC25A38 OCIAD2 PDF BAX GLRX2 MTIF2 UQCR11 SPG7 POLG C2orf69 COQ3 SUCLG2 EPHX2 COX8C RPUSD4 COX10 ADCK5 PPTC7 UQCRB COASY VDAC1 NTHL1 COQ7 SDHAF1 GRPEL1 SLC25A40 GHITM TXN2 SDHC CBR3 SURF1 UQCR10 CROT PET117 ACSF2 NME3 MRPS26 TMEM11 COX19 NUDT13 CLPB METTL4 SDR39U1 AIFM2 HINT3 MTG1 DHODH PYCR2 ACOT11 SLC25A33 AGXT2 MRPL21 OGDH NDUFA7 CHCHD2 DHRS1 NDUFB6 LRPPRC MCL1 OXCT1 METTL8 NDUFB9 MRPL9 NME6 MCCD1 TRMT61B ECHDC2 GUF1 NDUFAF1 CPOX SLC25A30 AUH MIMS2 PCBD2 CISD3 SLC25A13 TIMM10 ACLY NOA1 PINK1 TRIAP1 MRPS23 PANK2 EXD2 CRLS1 GPT2 SIRT3 MRPL41 ABCB10 ECI1 PDE2A DMGDH TOP1MT TRIT1 RPUSD3 MRPL52 OMA1 PIF1 TRMT1 SLC25A37 MRPL46 CMPK2 PMPCB C6orf136 ACSL1 MPV17L2 LETM2 MRPL27 MTHFD2 COQ10B FXN DCXR NUDT8 LYRM2 PDK1 PGS1 NME4 MGST1 PGAM5 COX7A1 CARS2 OXA1L MRPL34 MSRA NDUFA11 HDHD3 AADAT SLC25A29 MCCC1 NUDT19 TIMCC SAMM50 SDHA FARS2 PLD6 SLC30A9 NDUFS5 COQ6 LDHD GADD45GIP1 SFXN2 SLC25A48 FASTK FAM162A RPIA CCDC127 MIMS1 TFB1M TSFM FECH SDHAF2 NDUFA6 SPATA19 SARDH VARS2 ATAD3B MRPL42 TOMM6 ALAS1 ALDH1L2 SPRYD4 MRPL38 NIPSNAP3A TRUB2 FTMT DARS2 DGUOK CYP11B2 ACADS MTPAP TAMM41 NLN ABHD10 CCDC90B MRPS9 FKBP10 STARD7 MMAB PISD TOMM5 CHPT1 BCL2A1 AMACR DBI MRPL18 SLC25A28 SLC25A21 SNAP29 HTATIP2 MRPS33 LIAS MRPL23 AGK BCKDHA DNAJC30 BNIP3 CLPP MACROD1 ATAD3A PLSCR3 FIS1 HMGCL HSDL1 ADHFE1 TOMM40L PDK2 NDUFV3 HADH FTH1 PDE12 AKR7A2 ALKBH7 REXO2 COX6B2 CPT2 NDUFB2 MRPL47 FASTKD4 COQ2 DLD CYP11B1 PAM16 CLYBL NBR1 ETHE1 ACADSB AASS TMEM65 HEBP1 NDUFA9 CA5A METAP1D ISCU SPHKAP MRPL28 PREPL HIBADH GLYAT DNAJC11 SDSL SFXN5 ACSS1 NARS2 COX4I1 GCDH GUK1 BCL2L1 LETMD1 GATM MCCC2 MRPL44 SLC25A45 COX7A2L PRODH MRPS18B MRPL37 OGG1 CYB5R3 GPX4 MRPS11 CISD1 PCCA NIPSNAP1 UQCRH UCP3 UQCRQ RHOT1 SIRT4 MRPS18A POLG2 ALDH5A1 FABP1 ATAD1 CAT GLS LETM1 LYRM4 ISCA2 YBEY LYRM7 SLC25A41 MRPS25 RAB24 GSR MRS2 CYC1 SCO2 BDH1 MRPS27 PC TIMM50 MCAT ACCS NDUFC2 MRPL54 SPR GOT2 FLAD1 ETFB RHOT2 NIF3L1 D2HGDH ACSF3 ETFA AGPAT4 POLDIP2 LYRM1 ACOT7 PNPT1 MTIF3 MPV17 CPT1A PDSS2 COX11 SLC25A4 ACOT2 TOMM34 MFN2 NNT TSTD1 AKAP10 SUOX ECHDC3 ACOT13 ECH1 MRPL1 ACAD8 BLOC1S1 TMEM177 IDI1 AIFM3 HSPA9 CPT1C CYP11A1 MMADHC UCP2 L2HGDH ALDH1L1 BCL2L10 LIG3 ELAC2 COX6A2 GPAM THNSL1 TEFM MRPL20 HMGCS2 ISOC2 IDH3B VPS13D COX5A AK3 GRHPR MRPS24 GTPBP3 THG1L SLC25A47 MRPL32 ALDH1B1 MDH2 SLC25A25 PRELID1 MRPL4 IDH3A MTRFR ABCB8 SUCLG1 RDH14 SLC25A42 UCP1 MRPS10 DNLZ PMPCA TDRKH THEM4 DHRS2 MRPL16 NDUFAF4 CPT1B RNASEH1 MRPL13 SFXN4 MTHFS RSAD1 GLDC C1QBP SIRT5 ECSIT NDUFS8 DECR1 PRSS35 ALDH2 ACAD9 TIMM13 PITRM1 BCAT2 ACSL6 CKMT2 COMTD1 TSPO SPHK2 WARS2 NDUFV2 TMEM70 MRPL10 SDHB METTL17 SLC25A44 PTCD1 IDE PDK4 BIK LIPT2 MSRB2 ASPNAT MRPS35 BNIP3L SLC25A34 LONP1 SERHL2 MRPL48 GCAT TXNRD2 NDUFA10 COX7B2 MRPS15 METTL5 COXFA4 MRPS2 COQ9 MRPL55 NDUFB1 OPA1 EFHD1 TTC19 PPA2 ACSM3 MTO1 PDSS1 MRPS6 GLS2 NT5M ACSM5 ME2 BCO2 RMND1 ABCB6 HADHB C5orf63 NAGS GPX1 LAP3 BCKDHB NDUFS7 PRDX2 TIMMDC1 MRPL24 ACSM1 PRDX3 CHCHD4 CHCHD3 BOK TRAP1 STYXL1 GFM1 ACAT1 MRPL36 MRPL33 CYP27A1 TIMM44 LACTB NDUFB4 MTHFD1L PCK2 FAHD1 AK4 GLOD4 CHCHD6 PXMP4 ABCD2 SUCLA2 CCDC51 NSUN2 PHYH PICK1 CASP3 AMT CS PDHA2 MCU SLC25A19 PTCD2 COX4I2 SLC25A27 COX17 SOD2 BCL2L11 ALDH9A1 SLC25A18 HINT1 NDUFC1 DLAT SPTLC2 MLYCD SARS2 ABHD11 MTX2 NDUFS2 HADHA AGMAT IBA57 HSD17B8 COX7A2 FBXL4 ALDH18A1 DHRS7B LDHB PHB1 CEP89 GPD2 PDHX MRPL51 RTN4IP1 C8orf82 GOLPH3 MRPS5 HPDL BOLA3 ABAT PTGR3 LYPLAL1 RFK ADCY10 BCKDK GRPEL2 PDHB MRPS17 SCP2 ALDH3A2 SFXN1 FHIT NSUN4 STOM DHX30 MGST3 OAT NLRX1 RBFA NT5DC3 GTPBP10 BCL2 NT5DC2 OXNAD1 OXCT2 HAGH CRAT MUL1 SLC25A10 ACADM PTRH1 IMMT COQ5 ACADVL RARS2 NEU4 COX16 TRMU FPGS MRRF CHCHD5 TRNT1 ACP6 NFU1 DNAJC19 TST SLC25A16 TK2 IFI27 MSRB3 PPIF FASN CMC1 SND1 SDHD SLC25A23 PRELID2 OSBPL1A MRPL43 DNAJC15 AKR1B10 ACACA MOCS1 GDAP1 PARK7 ALDH4A1 NDUFS6 DHRS4 MTFMT SLC25A26 NDUFA12 IDH2 TXNRD1 LARS2 TMEM186 SPIRE1 LDHAL6B ADCK1 NMNAT3 HSD17B4 CYB5B TOMM20 CHCHD1 PARS2

Column: tvst-15-1-7_s003.xlsx-Table_S3-Unnamed_23
Genes (707): NDUFS7 PDHX UCP3 FABP1 GPAM NDUFA5 MTFR1 MTHFS MRPL20 ACSS1 NMNAT3 ABCD3 LDHD SFXN2 ATAD3A DGUOK PIF1 PRDX3 MRPL1 PARL GLS SLC25A48 IDH3B CHCHD2 OXR1 ABCD2 LYRM2 PITRM1 CBR4 ACSF3 VPS13D MRPL17 ACSM5 LACTB FTH1 SPHKAP ACACB UQCC4 OSBPL1A ADCY10 ECI1 NDUFAF4 COX7A2L BCL2L10 MRPL23 RDH13 PNKD MRPL16 NUDT19 SLC30A9 SLC25A21 ABCB10 CYP11B1 MRPL32 ACOT7 SLC25A10 NDUFA2 GRPEL1 ACOT11 MRPL43 SLC25A23 SLC25A30 COX7A1 RMND1 BNIP3L UCP1 SLC25A24 SLC25A39 OGDHL ATAD1 ISCA2 GDAP1 ALDH5A1 ALDH9A1 LAP3 GPT2 HSDL1 PCCA IDH3A UQCR10 BCL2L11 SPIRE1 PTGR3 FLAD1 COX6A2 COQ5 TIMM50 COMT MRPL13 TIMM22 GUF1 MRPL47 COX11 NME6 DNAJC4 ACSF2 MRPS23 NDUFB1 ABHD11 WARS2 DLAT BIK MSRB3 AASS HSD17B8 ACCS PCK2 MSRB2 MUL1 LETMD1 NDUFC1 POLG2 GLRX5 SOD2 LYRM7 TAMM41 ARG2 ACSM3 AKAP10 MGST1 HMGCL PICK1 TST SFXN4 MRPL33 MRPL19 NDUFB9 MRPL46 HTRA2 EXOG DHX30 COX4I1 MTO1 NDUFB2 ACSL1 DARS2 QDPR AMACR FKBP10 CROT METTL8 MRM1 CPT1B COX17 TRMT61B LETM1 ECHS1 SDR39U1 PISD NIPSNAP3B MRPS24 TIMCC TIMM13 MRPL44 ECHDC1 NDUFS5 FARS2 MTPAP MCCD1 OGDH COX6B2 DMPK LDHAL6B CARS2 NLN MTFMT PARS2 TIMM10 SLC25A37 BAX CYP27A1 CHCHD6 SLC25A34 SLC25A1 NDUFA12 RDH14 PYCR2 LARS2 SURF1 NUDT13 MRPL4 PDF SLC25A19 ADCK1 ADCK2 ACADM TRAP1 SLC25A25 PDHB CRYZ DCAKD DNA2 ADCK5 COQ10A ECHDC3 ECHDC2 AGXT2 SUCLA2 ALKBH7 HSPA9 NAGS IDH2 CA5A NDUFS8 ACSM1 MRPL24 MRPS14 PPTC7 OPA3 PDSS1 METTL5 SERHL2 CPT2 AIFM2 OXNAD1 CRLS1 MRPL28 GLRX2 NME4 NDUFA6 PLSCR3 SLC25A41 PRDX2 TK2 TRIT1 NBR1 GTPBP10 CISD1 TMEM177 SDSL TRMU COX16 THEM4 ALDH1L1 BCL2 NUDT8 VARS2 TMEM186 NSUN4 ACSL6 SLC25A16 DHRS7B PMPCB PINK1 AURKAIP1 GLS2 PGS1 SLC25A42 NT5M ECH1 UCP2 LYRM4 BLOC1S1 CYB5R3 PCBD2 DMGDH FTMT AKR7A2 SLC25A27 CYP11B2 STX17 IMMT ACACA ETFB NTHL1 CLYBL PDK2 MRPS27 MTIF2 MTIF3 SLC25A44 POLG FASTKD4 BCKDHA SLC25A15 COQ6 MOCS1 TXNRD2 SIRT5 BCO2 ENDOG CLPB IBA57 TEFM MSRA RBFA SNAP29 NT5DC3 MRPS25 AK3 DNAJC30 NARS2 FXN MTG1 MRPL41 PPM1K NLRX1 ALDH6A1 ALAS1 MRPL9 STOM RPUSD4 SARDH IDE HPDL MMADHC SHMT2 ATPAF1 CHCHD5 MRRF UQCRB NDUFB4 UQCRFS1 GCAT TXNRD1 ACSS3 MFN2 NFU1 SPHK2 GOT2 GSR MRPS2 GCDH NDUFS2 MRPL48 NOA1 TRMT1 PMPCA FAHD1 PDE12 FDX1 TIMMDC1 HTATIP2 HAGH GFM1 HDHD3 TARS2 RFK PDP2 GOLPH3 MIMS1 CEP89 MRPS18B ACOT2 TSPO COQ3 YBEY SUCLG1 COX19 MISO1 MLYCD SDHAF1 MTFP1 MRPL51 RHOT2 NNT MRPL52 PTCD2 SPTLC2 TRUB2 TRNT1 MRPL21 EFHD1 HINT1 HINT3 SDHA ABHD10 PRDX5 RPUSD3 DNAJC19 HADHA CCDC127 PDHA2 MRPL27 SLC25A29 OXCT2 BOK AUH EXD2 POLRMT STYXL1 MRPL38 CCDC51 DBI EPHX2 MRPL54 DNLZ LIAS MIMS2 SPATA20 MRPS26 HADH SCO2 SLC25A4 NIT1 PDP1 BOLA3 NIPSNAP3A MGST3 NDUFA9 SLC25A33 TMEM11 ACAD8 MRPL15 DLD CASP3 MRPS21 CPT1C MRPS17 CLPP SDHD PANK2 LYPLAL1 DNAJC15 NSUN2 ALDH18A1 LETM2 RARS2 CMC1 REXO2 NDUFB6 HSD17B4 PET117 SLC25A36 PNPT1 ATAD3B SDHB MRPS5 CYB5B PRELID1 NDUFV3 RTN4IP1 COXFA4 BDH1 TOMM6 OGG1 THNSL1 BAK1 SPATA19 ACP6 CAT CASP9 BNIP3 OAT PPIF SUCLG2 CHCHD3 FAM162A METAP1D BCKDK HMGCS2 MACROD1 PC RNASEH1 GUK1 PGAM5 C8orf82 AGXT AKR1B10 TOMM34 ECI2 COQ10B POLDIP2 PHYH PXMP4 DNAJC11 OMA1 MMAB NDUFAF1 DHRS2 CHPT1 DNM1L CASP8 PARK7 MRPS6 TFAM GLDC PTRH1 ACADVL TRIAP1 BCKDHB NDUFA7 MRPS15 SLC25A45 NDUFS3 ACOT13 RHOT1 ADHFE1 FIS1 ACADSB TFB1M METTL17 MRPS11 FASN COQ7 C1QBP MRPS9 TOMM40L SLC25A26 MRPS35 NDUFC2 PPOX ABAT ABCB6 RAB24 MPV17L2 CYP11A1 C6orf136 GLOD4 PAM16 COX7A2 MRPL10 PREPL TOMM5 NME3 PHB1 ETHE1 BCL2A1 BOLA1 ALDH2 ALDH7A1 CS OPA1 TSFM CISD3 COMTD1 RPIA CRAT ISOC2 PDK1 SND1 SLC25A38 GPX1 TSTD1 UQCRH IDI1 ALDH1B1 ISCU UQCRQ MCAT ASPNAT MRPL18 LDHB LONP1 CPOX GADD45GIP1 TMEM70 RSAD1 SPR ALDH4A1 MTRFR GATM HEBP1 NDUFA11 VDAC1 SIRT4 CHCHD1 PMAIP1 TOP1MT ELAC2 GPX4 MRPL37 CYC1 METTL4 HIBADH COX4I2 AMT COX10 PLD6 NIF3L1 FASTK MRPL42 COQ2 DHODH NIT2 MRPS33 MCU DHRS1 COX8C SFXN1 PDK4 OCIAD2 GTPBP3 MRS2 MRPS18A TOMM20 BCL2L1 ACLY CKMT2 FHIT COQ9 ISCA1 COX7B2 OXA1L COASY COX15 CHCHD4 COX5A THEM5 AADAT ECSIT FPGS CMPK2 NDUFV2 GRPEL2 GRHPR PUS1 MCCC1 PPA2 MRPL55 FASTKD5 NIPSNAP1 AGMAT DHRS4 MTX2 ACAD9 PTCD1 SIRT3 SLC25A47 CYP24A1 SFXN5 QTRT1 ABCB8 ACAT1 NDUFA13 IVD FKBP8 ME3 LIPT2 PDE2A MCCC2 PRELID2 TXN2 AGK PDSS2 NT5DC2 GPD2 MTHFD1L SPG7 TOMM7 SCP2 AGPAT4 LYRM1 ARF5 FECH SARS2 LIG3 OXCT1 TIMM17A MRPL36 SDHC MTCH1 NDUFS6 MRPS10 THG1L SPRYD4 FBXL4 ALDH3A2 AIFM3 HADHB UQCR11 SLC25A40 TIMM44 NEU4 C5orf63 IFI27 AKAP1 ACADS SUOX TDRKH BCAT2 CBR3 HAO2 TMEM65 MRPL40 PRSS35 STARD7 AGPAT5 ETFA NDUFA10 ME2 MTHFD2 LRPPRC MPV17 SLC25A28 SLC25A13 DECR1 AK4 MRPL34 BBC3 MCL1 DCXR TTC19 CCDC90B C2orf69 PRODH D2HGDH CPT1A L2HGDH SAMM50 GHITM MDH2 ALDH1L2 GLYAT SDHAF2 SLC25A46 SLC25A18

Column: tvst-15-1-7_s004.xlsx-Table_S5-Table_S5_Complete_results_of_eQTL_analysis_in_the_ukb-d-367_1_cohort; tvst-15-1-7_s004.xlsx-Table_S5-Unnamed_1
Genes (903): MGME1 GFM1 ADCK5 ALDH9A1 ABAT PTPMT1 PRIMPOL TFAM AFG1L TRMT10C COX17 BCL2 RHOT2 METTL17 MOCS1 STOM ACADVL SLC25A34 UQCC2 ADHFE1 GATB NUBPL IMMP2L MRPL20 SLC25A37 HTATIP2 MRPS7 ECHS1 AARS2 NIPSNAP1 TOMM5 CYB5R3 BAK1 QDPR SMIM20 MMADHC PHB2 MCCC2 TOMM7 HIBCH GTPBP3 NDUFA10 FASTKD5 MRPS15 BCAT2 FASN MGST1 SUCLA2 MIMS1 COX11 C1QBP PXMP4 MPST MRPL34 IARS2 ABCB8 COMT NDUFA13 MRPL32 SDHB SDSL CHCHD10 PPOX AK3 CHCHD7 IDH3A ACAD9 TMEM205 FDXR MTRF1L NNT BBC3 COQ2 GPX1 COX6B1 METTL5 CRAT PDP1 PAICS SLC25A40 STARD7 BOLA3 LDHD TIMCC RNASEH1 SLC25A24 PET100 MRPL36 GUF1 ECSIT FOXRED1 VDAC1 C5orf63 DGLUCY WARS2 OSBPL1A DUS2 TARS2 UQCC1 HMGCL MTERF3 PMAIP1 BOLA1 OXA1L COQ9 ALDH3A2 C15orf61 ACSF2 COX20 MRS2 COQ10B MRPS34 SCP2 SLC25A13 MRPL4 MRPS22 FAHD1 TSFM GFER MPC1 SIRT4 TRMU MTIF2 GLOD4 PDHX BIK PTRH2 MCUB MRPL27 ACOT2 IDE DELE1 FAM185A ENDOG MTFP1 LYRM4 ATP5PD LONP1 PTCD3 SLC8B1 TIMM9 MSRB2 PDK2 SUOX CROT NDUFAF2 MTRF1 SURF1 GATC MRPL50 SAMM50 COQ3 UQCR10 ECI2 MTERF4 ARL2 ATP5MG PDHB DGUOK BCKDHB UQCRQ BLOC1S1 MGST3 SUCLG2 ACSS3 MICU3 PLPBP TOP1MT FASTKD2 COX8A TIMMDC1 NRDC MRPL23 TFB1M PRXL2A FIS1 MTHFD1L AKAP10 HIBADH TMEM70 ELAC2 NOCT ETFRF1 ALDH5A1 NUDT5 ALDH1B1 SQOR MTFMT SEPTIN4 ABHD10 CCDC127 MCEE IFI27 TOMM70 DHRS7B TSPO NDUFS6 TIMM21 DLST ALDH4A1 TMEM177 LYPLA1 MSRB3 MMAB BCO2 LIAS SELENOO PRDX6 NLRX1 SIRT5 SFXN2 TDRKH ALDH2 SLC25A26 DNAJA3 ACSS1 ACSF3 QRSL1 SUPV3L1 ATP5F1E DHRS4 HADH CHDH TIMM29 EARS2 CASP9 ERAL1 FTH1 ATP5MC2 MRPL2 NDUFB8 MRPL1 COX18 TAMM41 AK2 NADK2 MRPL43 COA4 SLC25A41 OAT MTX1 SLC25A4 NUDT19 BCL2L13 GOT2 POLB CMPK2 RDH13 TRIAP1 CMC1 ETFA NDUFC1 AK4 MTHFS SLC25A19 UNG FXN PINK1 TRMT61B RPUSD3 SDHAF2 CHCHD2 CISD1 KMO NIPSNAP3B SLC25A23 RARS2 FASTK C6orf136 CBR3 CLPB ATAD3A MRPS35 NDUFV2 ALAS1 SPG7 NDUFA2 MICU1 RTN4IP1 MRPL44 BCL2L2 PUS1 CRLS1 RHOT1 GLS ACAA2 ACOT7 OXLD1 MRPL18 PNPT1 NAXD NIT2 FASTKD3 HADHB BCL2A1 ATP5F1D HSPE1 DMAC1 FARS2 COQ8A C8orf82 GSTZ1 SLC25A42 DNM1L ECHDC1 CARS2 GLYCTK ACP6 TMEM143 MRPS12 NDUFA6 ABCD2 CBR4 METAP1D GFM2 MTCH1 D2HGDH STX17 SLC25A38 ECHDC3 ETHE1 NDUFB1 TRIT1 ISCU MDH2 ISOC2 PCBD2 IDH3B MLYCD NDUFAF5 TIMM10 COQ6 CHCHD3 GCDH PMPCA AGK PANK2 CHCHD5 TXNRD2 BCS1L TUFM ACADSB DBT NIF3L1 LYRM2 UCP3 NDUFAB1 MAVS MCL1 ATP5F1A NDUFS1 ECHDC2 TOP3A CYB5B DLAT GRPEL1 GLDC MIEF1 COX6B2 SHMT2 COX14 UQCRC1 SDHA PRELID1 IDH2 NTHL1 NT5DC3 PTCD1 MRPL16 SDHAF1 CPT1C MRPL49 NUDT2 MRPL52 PPTC7 PARK7 COX19 ATP5PO HADHA OCIAD1 MMAA RIDA KGD4 COQ10A PTGES2 MALSU1 DHTKD1 MAIP1 YRDC GDAP1 SUGCT BCKDK HINT1 PPA2 AKAP1 COX7A2L NSUN4 REXO2 NME4 TST EPHX2 AIFM2 RTL10 RMND1 RFK EXD2 SLC25A35 AIFM3 HSDL2 POLG GATM NDUFA3 FBXL4 PNPLA8 MUTYH TIMM13 LACTB PDE12 ATPAF1 SDR39U1 TK2 SPIRE1 NDUFAF4 NME6 SMDT1 PMPCB DDX28 SLC25A12 NAXE PYCR2 COX6C SLC25A15 GCAT SLC25A46 PRDX2 NDUFA9 GOLPH3 GLS2 MRPS14 UQCRC2 ATAD1 AGPAT5 MECR MIMS2 ME3 FAM162A TRMT5 VWA8 PTCD2 SLC25A51 ECI1 METTL4 MRPS23 ETFDH ADCK2 DNLZ SPRYD4 NMNAT3 CRY1 TIMM17A PAM16 CMC2 NSUN2 RDH14 ATPSCKMT SUCLG1 LYRM7 MFF MTX2 YME1L1 COA1 STOML2 DECR1 MRM3 MISO1 MRPL47 VARS2 TTC19 MTFR1 PRDX3 DCAKD TRNT1 AGMAT FDX1 MSRA GARS1 MTG2 MRPL37 NBR1 OPA1 MICU2 MTHFD2L NDUFB10 MRPS18C IDI1 AMT THEM4 NDUFAF6 OXSM MRPL33 DNAJC30 ASPNAT MTHFD2 TIMM22 SDHC NT5M CLYBL MCCC1 NT5DC2 COX10 MRPS24 NDUFA8 RPIA SDHAF3 OCIAD2 NME3 OGG1 COASY MRPL24 SLC25A11 CLPP HIGD2A TOMM20 HSCB SPTLC2 FASTKD1 GLRX5 DBI NDUFAF8 CSKMT MRPS10 PARS2 LAP3 MRPL15 DTYMK AHCYL1 MRPL41 NDUFA11 STYXL1 PNPO GLUD1 POLDIP2 COQ8B HDHD3 DCXR COX15 GPAT2 LIG3 MPC2 TMEM14C MTX3 PLGRKT ARMC10 NDUFS2 COX5A UQCRB MRPL57 CCDC90B MTPAP NUDT9 ETFBKMT MRPL19 SLC25A36 HTRA2 TSTD1 PDSS1 SLC25A27 MRPS16 DMAC2 RAB24 PISD LACTB2 GRHPR CASP8 LETMD1 NUDT8 ACAA1 CYC1 UCP2 LETM2 NIPSNAP3A MRPL48 NDUFA5 SARDH ALDH6A1 SMIM8 HARS2 ADCY10 MTO1 TMEM186 OXR1 TFB2M ATAD3B CYCS GPT2 CHPT1 PIGBOS1 ALDH18A1 NARS2 DHODH RBFA UQCRH MPV17L2 SPATA20 ADCK1 MARCHF5 MRPL28 ABCD3 MRPS6 TMEM65 ALKBH7 PCCB MRPL55 IBA57 BNIP3 MUL1 SETD9 ATP5IF1 PICK1 MTERF2 BID FECH SLC25A22 MRM2 NDUFA12 RSAD1 SYNJ2BP ME2 PGS1 BCL2L11 MTFR1L ISCA2 MTARC2 ACAD10 DAP3 POLG2 NDUFB9 ACAT1 ACSM1 ABHD11 ACAD8 MRPL58 BAX GPX4 ALKBH1 SLC25A25 NDUFAF1 MRPS18A IMMT AURKAIP1 OXNAD1 EFHD1 SARS2 COQ7 GUK1 MRPS11 COX16 ACSM3 LIPT2 NUDT6 PRDX5 SLC25A32 MRPL54 CYP24A1 KARS1 METTL15 MRPL12 CDK5RAP1 MFN1 RMDN3 THG1L SLC25A1 YARS2 FPGS AASS NFU1 OMA1 CEP89 UQCC3 MRPS9 SERAC1 RMDN1 TXN2 NDUFAF7 LARS2 AFG3L2 HEBP1 MRPL35 SFXN3 PITRM1 AGPAT4 MICOS13 NDUFAF3 COA7 LRPPRC PHYH DLD SFXN5 SERHL2 PNKD AUH NDUFS7 PLD6 PDF ANTKMT FASTKD4 TIMM44 HSDL1 GLRX2 NSUN3 NUDT13 NGRN ATP5F1C COQ5 CRYZ VDAC2 DMPK HEMK1 SNAP29 CYP27A1 MRPL21 TXNRD1 MRPS31 AMACR NAGS TOMM34 MRPL42 ECH1 SLC25A29 FHIT BNIP3L ATP5MF NDUFC2 BCKDHA MTRES1 DNAJC4 THEM5 GPAM SLC25A39 MRPL17 PCCA BDH1 SCO1 ATPAF2 TCAIM NDUFB7 SFXN4 MIGA2 OGDH GTPBP10 TMEM126B MRPL51 ATP5MC1 MTCH2 HDHD5 METTL8 CHCHD6 DIABLO CHCHD4 COQ4 GPD2 COA5 MCRIP2 ISCA1 LYRM9 OXCT2 SIRT3 COXFA4 XPNPEP3 NDUFA7 MRPL9 CPT1A ACACB COMTD1 DNA2 SLC30A9 MRPL53 HAGH ACOT11 TRAP1 CASP3 PRSS35 SOD1 POLRMT PPIF ACADM RPUSD4 NDUFV3 HSD17B8 NIPSNAP2 LYRM1 MIEF2 MRPL38 ACCS NDUFB2 EXOG TOMM22 MRPL39 GSR ACOT13 ACSL1 SLC25A45 ANGEL2 PDK4 RAB5IF NIT1 LYPLAL1 AKR7A2 TWNK MIPEP MTIF3 MRPS25 PREPL TOMM40L BCL2L1 ACSL6 MRPS17 NDUFS8 GRPEL2 HIGD1A ETFB PRELID3A MTG1 ATP23 KYAT3 PGAM5 PPM1K OXCT1 MARS2 ARF5 GHITM BAD SLC25A16 COX4I1 MRPL13 SLC25A3 PIF1 SND1 ATP5MC3 PARL APEX1 PDE2A ALDH7A1 L2HGDH YBEY FDPS LDHB MRPL10 FMC1 CPT2 BOK CKMT2 SLC25A28 CYP11A1 ACLY NDUFS4 CLPX CPOX NDUFS5 TIMM50 MRPS30 CAT NOA1 NDUFB5 PCK2 ACADS TIMM10B GRSF1 DMAC2L TEFM NLN MTARC1 MRPL14 MMUT DNAJC15 BPHL SLC25A30 GSTK1 MFN2 COA6 USP30 THNSL1 SFXN1 MICOS10 CPT1B SPHK2 NDUFB6 PLSCR3 MRPS26 IVD MRPS33 LIPT1 DHRS1 DARS2 MRPL40 PDK1 EHHADH SLC25A44 MRPL22 HSD17B4 PUSL1 PDSS2 DUT

Column: tvst-15-1-7_s004.xlsx-Table_S5-Unnamed_23
Genes (904): GLRX2 YBEY FASN MCEE OGG1 GOT2 SPIRE1 EARS2 STX17 SLC25A38 MRPL54 ATAD1 MRPS18C NDUFAF8 COX8A NDUFS5 MRPL33 SDR39U1 PIGBOS1 ACSL1 C8orf82 TOMM7 HSD17B4 FDPS NDUFAF6 PTRH2 GRPEL2 SFXN3 MRPL36 MRPL13 RMDN1 NSUN4 TOP3A MTIF2 NDUFAF5 ALDH5A1 SLC25A41 HADHA UQCRC1 FASTKD2 CRY1 MRPL24 MRPS34 ATPAF1 MIEF2 BCL2 MTIF3 YARS2 ATP5F1C MIMS2 MRPL52 LACTB MFN2 GPD2 HINT1 DUS2 ALKBH7 PARS2 CISD1 TRAP1 NDUFA11 GLS NIT1 GDAP1 TIMM17A TSPO ADCK5 SLC25A19 PDP1 NDUFA6 DMAC2 HTATIP2 HTRA2 OGDH ETFA NT5DC2 MGST3 LDHD PARK7 PIF1 SLC8B1 C1QBP MRPL12 PICK1 MRPL14 UQCC1 PDE2A OPA1 SURF1 LIPT2 ATP5MC3 GATB MRPL10 TMEM205 BID NDUFC1 PARL SLC25A34 DMPK FASTKD3 NADK2 EPHX2 ECHDC3 SELENOO MRPL49 MLYCD COQ10A SQOR BNIP3L LYPLAL1 PYCR2 TMEM65 MRPS22 SPTLC2 NSUN3 SPG7 BCS1L SLC25A4 SLC25A51 ADCK2 COX16 SHMT2 MRPL44 IDH3A CRAT COQ2 MRPL48 NIF3L1 TMEM186 ATPSCKMT COX17 STYXL1 OSBPL1A GHITM TTC19 SDHAF1 HIBADH BCL2L13 ACADM PTCD1 ETFBKMT CMC2 MRPS14 NDUFAF7 PXMP4 COX6C OXSM GCDH CLPX MICOS10 ANGEL2 ACAD8 ISCA1 MRPS15 MTARC2 NDUFA9 MFF MRPL1 NFU1 CMC1 GSTK1 DARS2 SLC25A15 NARS2 GRSF1 LONP1 TIMM21 CHCHD10 MRPL43 COQ8B COX19 MUTYH PRDX5 ACACB RNASEH1 HADHB HIGD2A MSRA ALDH4A1 SUPV3L1 HDHD5 TOMM40L CKMT2 BIK TSTD1 MRPL39 AGMAT OCIAD1 ASPNAT AHCYL1 MRPL34 TRNT1 IBA57 MTX1 VDAC1 ADHFE1 SMIM20 MRPS12 BDH1 NAXE SPHK2 PRDX2 NDUFAF4 MRPL42 MRPS17 SIRT3 COMT NDUFB10 PPA2 TRMT10C NDUFS4 DTYMK CSKMT ANTKMT LETM2 OXR1 MAIP1 MGME1 MTHFD1L CLPP APEX1 SLC30A9 DGUOK TOMM34 POLB PHB2 ECH1 ENDOG ACSF3 ME3 NMNAT3 NAGS MARS2 DELE1 ACCS ACAD9 SUOX METTL8 MRPS24 RPUSD4 ARL2 CRLS1 CHDH ALDH3A2 UQCC2 MMADHC OXA1L SIRT4 CLPB MPC2 CPT1B NRDC TST DHTKD1 PET100 PNKD FBXL4 TIMMDC1 LYRM9 OCIAD2 DAP3 NDUFAF3 MMAA ATP5F1A SLC25A35 PRELID3A ATP5MC1 MRPL15 NDUFA2 AASS FAM162A SDHC TUFM ACSS3 SDHA DHRS7B PCK2 ETFDH PRDX6 MMAB GSTZ1 ALDH18A1 PTCD3 MRPL28 GPX1 LYRM2 MCCC2 SMDT1 NUDT2 MICOS13 LYRM7 SLC25A42 BPHL RPIA RHOT2 SLC25A25 ACOT11 CASP9 TCAIM METTL4 OXLD1 C5orf63 XPNPEP3 ISOC2 OAT SFXN5 AFG3L2 MRPL41 PREPL COQ3 NUDT8 AGPAT4 PNPT1 MOCS1 MRPL55 PISD MRPL17 PINK1 ACLY DNM1L CYP24A1 GCAT KARS1 SLC25A26 PRDX3 MGST1 MTERF4 DHRS1 PTPMT1 ABHD10 LARS2 MTARC1 EFHD1 NDUFS1 RDH13 CHCHD7 FPGS TRMT5 CBR3 MRPL53 UQCRH LETMD1 SLC25A27 SND1 TIMM13 OMA1 CCDC90B ISCU MTRES1 SPATA20 MRPS33 ABCB8 NDUFB2 ACOT13 FARS2 RFK MRPS7 COXFA4 NDUFAF2 MRPL19 PDK4 GATC NDUFB1 MRM2 ATP23 NIPSNAP3A REXO2 ABCD2 NUDT13 NME6 PNPO PTGES2 SLC25A11 PAM16 MMUT FDXR MCCC1 TOMM5 IFI27 MDH2 ACSM1 PLGRKT PAICS ATP5MF NDUFS6 NDUFB8 TMEM126B DLD TXN2 CHCHD4 HIBCH SFXN1 COX5A MALSU1 LAP3 ERAL1 SLC25A16 AKAP1 PMAIP1 CHCHD6 SLC25A1 MRPL38 SUCLG1 MTFR1 SLC25A30 CYB5R3 BAK1 UCP2 COX20 NGRN BCKDHB ELAC2 MRS2 ACP6 MRPL20 MTFMT MIGA2 SARS2 PHYH DMAC2L GARS1 RIDA SLC25A37 BCAT2 USP30 COQ9 CYP11A1 ETHE1 DLAT COX14 BAD WARS2 CYP27A1 SARDH AGPAT5 COA4 PPIF MISO1 GATM DNAJC30 HSDL1 TMEM70 TARS2 COQ10B COA5 COA7 AK2 MRPL35 C15orf61 ABHD11 TOMM70 METTL17 SLC25A3 NLN ECHDC1 TFB2M GRHPR CPT1A MICU3 MTHFD2L VWA8 HIGD1A HSCB RMDN3 ATP5MC2 FASTKD4 SERAC1 STOM IDE KGD4 SLC25A12 DECR1 THNSL1 MCL1 TOP1MT MTRF1 NDUFB9 MTCH2 GTPBP10 MTG1 NOCT SMIM8 PGAM5 MRPS26 LIAS MUL1 FMC1 AMT POLDIP2 NOA1 ACOT7 IDI1 ACADSB NDUFA10 CYB5B COQ8A PLD6 TRMU IDH3B TXNRD1 TMEM143 GFM2 BCKDK DIABLO NAXD BAX PCBD2 MRPL51 PPOX SLC25A29 NDUFC2 GUF1 ACADVL MRPL18 GPAM ALDH6A1 FHIT MTERF3 GPAT2 HSD17B8 ETFRF1 TMEM177 YME1L1 MTG2 MRPS16 OXCT2 RAB24 SYNJ2BP ABAT MSRB2 ACAA1 COX7A2L ATP5PO ARF5 GFER NBR1 FASTKD5 TFB1M ACADS HMGCL PNPLA8 FIS1 MRPS11 ATAD3A QRSL1 NIPSNAP2 ACOT2 PANK2 MTCH1 AFG1L SLC25A22 DCAKD THG1L NUDT5 DCXR MTERF2 HEBP1 TK2 CARS2 SIRT5 TEFM GLRX5 UQCR10 GLOD4 POLRMT AURKAIP1 MSRB3 DLST SUCLG2 ATP5MG CCDC127 NIPSNAP1 CEP89 GLS2 HDHD3 MTHFS FASTK ACSF2 STOML2 DBT TFAM IVD FAM185A TIMM9 MRPL37 NDUFA8 PRSS35 CHPT1 GRPEL1 PMPCB MTFR1L OXCT1 TSFM NIPSNAP3B NUDT19 NDUFV2 ACAA2 MRPS9 SLC25A13 TAMM41 IMMP2L NDUFV3 TOMM20 NDUFA3 NDUFAB1 COQ7 OXNAD1 COX10 SFXN2 THEM5 COX15 COX4I1 SLC25A46 GUK1 MTO1 UQCRB GOLPH3 MRPL50 HEMK1 ALKBH1 FOXRED1 PPTC7 TIMM44 RSAD1 FTH1 NDUFB6 CPT2 RAB5IF CDK5RAP1 AGK UQCRC2 BOLA1 PDHB PPM1K FAHD1 DNLZ MRPS18A ECI1 SDHAF3 YRDC MRPL40 ACAT1 HARS2 SPRYD4 NDUFA12 CMPK2 RPUSD3 ETFB SLC25A32 ALDH1B1 ATP5IF1 SLC25A44 MRM3 PRELID1 VARS2 GFM1 DMAC1 TIMM29 DNAJC15 NSUN2 ALDH9A1 MTX2 ALDH2 MRPS31 ATP5F1D TXNRD2 GSR GLYCTK DHODH NDUFB5 PGS1 KYAT3 CYCS CPT1C COA1 LDHB MAVS MARCHF5 EHHADH SNAP29 ATAD3B MRPL2 POLG MTRF1L SCP2 FECH METTL5 COA6 TIMM10 MRPL57 TOMM22 NLRX1 PCCA TDRKH SOD1 IDH2 SAMM50 ECHS1 POLG2 NUBPL MRPL22 GPT2 AK3 TIMM50 PRIMPOL TIMCC SDHB LYRM1 ISCA2 PDF MRPS6 FXN MRPS35 D2HGDH MRPL21 MICU1 CBR4 MRPL23 UQCC3 NDUFS7 IMMT MRPS10 MRPL32 MTFP1 COX11 SEPTIN4 UQCRQ ATP5PD GTPBP3 PDE12 COASY NDUFS8 NDUFS2 SLC25A24 DNA2 AUH COQ5 QDPR PLPBP NIT2 PLSCR3 VDAC2 AKAP10 CYC1 UCP3 BOLA3 RTN4IP1 SLC25A36 TWNK ACSM3 COX18 MTX3 BCL2L11 NUDT6 NDUFA13 ADCK1 COX6B1 ATP5F1E THEM4 SDHAF2 SUCLA2 MIEF1 RDH14 L2HGDH MRPS30 CPOX MCRIP2 HADH AMACR DNAJA3 NTHL1 NDUFAF1 TMEM14C PDSS2 PRXL2A MRPL9 MIMS1 SLC25A28 ACAD10 PUS1 NME3 HSPE1 BCO2 SLC25A23 LIPT1 RHOT1 MECR FDX1 CASP8 MTHFD2 FASTKD1 TIMM22 NDUFA5 ABCD3 TRIT1 DUT ACSS1 SLC25A39 LYPLA1 COQ4 SERHL2 GPX4 MCUB ECSIT BBC3 PRORP PDHX AIFM3 PDSS1 HAGH CRYZ EXOG PMPCA SLC25A45 EXD2 BLOC1S1 MIPEP ECI2 CLYBL RMND1 RARS2 AKR7A2 LIG3 CHCHD3 BCL2A1 LACTB2 CHCHD2 AARS2 DNAJC4 STARD7 CAT MRPL4 UNG SCO1 SFXN4 ADCY10 BCL2L2 CHCHD5 ECHDC2 BOK DGLUCY BNIP3 RBFA MICU2 MPC1 GLUD1 CASP3 BCL2L1 PDK2 NDUFA7 NT5DC3 DDX28 TIMM10B ARMC10 TRMT61B MFN1 LRPPRC RTL10 SUGCT NNT DHRS4 COMTD1 COQ6 GLDC MRPL47 MRPL27 SDSL ME2 AK4 PTCD2 KMO ALDH7A1 PCCB C6orf136 SETD9 NME4 CROT LYRM4 HSDL2 ALAS1 MRPL16 ATPAF2 MRPL58 MRPS23 MRPS25 TRIAP1 METTL15 ACSL6 MPST NUDT9 AIFM2 NDUFB7 PDK1 NT5M SLC25A40 PITRM1 COX6B2 BCKDHA IARS2 MTPAP MPV17L2 PUSL1 DBI METAP1D
